Paper: PMC9190670
Source: Rummagene, which extracts columns of genes from supplementary tables. Genes are given as human symbols even where the study used another organism, and not in the table's order.

Column: peerj-10-13516-s001.docx-1-Gene
Caption: summarize the relationship between methylated and unmethylated signals in the data. Figure 1 and **Figure S1**  Supplementary Tables and Figures  Click here for additional data file
Genes (81): PROCA1, NMNAT3, RAX2, PLAAT3, CPA1, RBP1, DEF6, WT1, DENND1B, CABLES1, ECRG4, QNG1, KCNS3, REC8, SPON2, LTBP3, PCDHGA3, RIPK3, ZBTB20, TCF21, EPHX3, PCDHGA12, PCDHGC4, RBM47, CHST1, NWD1, STAG3, PCDHGA10, FGF6, NINJ2, ADAM12, QPCT, TRAF3IP2, AIFM2, RHOD, CCDC8, CACNB2, COASY, LRRC4, HOXB3, PLBD1, RASSF1, GIPC2, SATB2, TMEM106A, HOXA2, L1TD1, FBXL16, PON1, DLX4, CAVIN3, APBB2, OLFML1, C17orf107, CGAS, MEI1, DMPK, MARVELD2, ZNF154, SDR42E1, PCDHGA7, DPT, LXN, PTK2B, EFCAB10, ASCC1, ADGRL4, SPRY2, RHBG, CTSZ, ALDOC, HCAR1, TSTD1, SCGB3A1, IL12RB2, LY75, TM4SF1, PHF11, NKAPL, CMTM2, TTC12

Column: peerj-10-13516-s001.docx-2-Entity
Caption: summarize the relationship between methylated and unmethylated signals in the data. Figure 1 and **Figure S1**  Supplementary Tables and Figures  Click here for additional data file
Genes (32): DPT, ZNF154, PROCA1, QPCT, TMEM106A, HCAR1, PLAAT3, CMTM2, PCDHGA12, ARHGDIB, CCDC8, PCDHGA7, DENND1B, ASCC1, SATB2, CAVIN3, TSTD1, LY75, DRD4, CGAS, PCDHGA10, LRRC8E, PCDHGC4, HOXD3, EML2, SPRY2, PXDNL, C17orf107, APBB2, REC8, ECRG4, SUPT3H

Column: peerj-10-13516-s001.docx-3-Gene
Caption: summarize the relationship between methylated and unmethylated signals in the data. Figure 1 and **Figure S1**  Supplementary Tables and Figures  Click here for additional data file
Genes (31): CAVIN3, ZC3H12D, HOXA5, NAV1, AIFM2, TMEM106A, DPT, HOXA2, EML2, SUPT3H, SULT1C4, CGAS, LRRC8E, TRIM2, LRMDA, SCGB3A1, PCDHGC4, CCDC8, NKAPL, ZNF154, REC8, SATB2, PLAAT3, HOXB3, DRD4, TSTD1, PROCA1, CKMT2, PXDNL, SPRY2, APBB2
